Paper: PMC12403387
Gene lists read by software from the paper's tables and supplementary files (Rummagene). Names were converted to human gene symbols, whatever the organism studied; row order is not kept.

Column: 13287_2025_4593_MOESM1_ESM.docx-3-Primer_nucleotide_sequences
Genes (5): GAPDH, ITGA2, ITGA3, ITGA5, ITGB1
